Paper: PMC4082881
Source: Rummagene, which extracts columns of genes from supplementary tables. Genes are given as human symbols even where the study used another organism, and not in the table's order.

Column: BMRI2014-210401.pdf-2-Unnamed_0
Genes (42): MPZ, HSPB1, MTMR2, MFN2, CTDP1, SH3TC2, FGD4, HK1, DNM2, PRPS1, REEP1, PLEKHG5, SETX, LITAF, ARHGEF10, ELP1, HSPB8, RETREG1, GAN, AARS1, FIG4, BSCL2, NGF, DCTN1, KIF1B, IGHMBP2, LMNA, SBF2, MED25, POLG, HSPB3, GDAP1, SEPTIN9, DYNC1H1, EGR2, ATP7A, NDRG1, PMP22, PRX, NTRK1, GJB1, NEFL

Column: BMRI2014-210401.pdf-6-Gene1
Genes (7): GJB1, SH3TC2, MFN2, ARHGEF10, HSPB1, DNM2, DYNC1H1

Column: BMRI2014-210401.pdf-8-GJB1
Genes (5): SOD1, PMP22, MPZ, MFN2, GJB1
